Gene lists read by software from the paper's tables and supplementary files (Rummagene). Names were converted to human gene symbols, whatever the organism studied; row order is not kept.

Genes (5): DKK1 GAPDH NPPA NPPB TUG1
Column: JCMM-24-3678-s001.doc-0-Gene; JCMM-24-3678-s001.doc-0-Forward_primer
Caption: description of Real‐time PCR procedure is available in the online data supplements and Table **S1**  Click here for additional data file

Paper: PMC7131932
